Paper: PMC9508723
Gene lists read by software from the paper's tables and supplementary files (Rummagene). Names were converted to human gene symbols, whatever the organism studied; row order is not kept.

Column: 13000_2022_Article_1253.nxml--Gene_Symbol
Caption: The top 20 most significant up and down-regulated DEGs are shown in Table **1**  Top 20 up-regulated and down-regulated differentially expressed genes between LGG and HGGLTFIGFBP2TIMP1NNMTSERPINH1COL4A1CHI3L1EMP3IL13RA2VMP1SPOCD1SERPINA3COL4A2KIF20APTX3FOXM1CA3IGFBP3FCGBPTACC3FSTL5NTSR2SFRP2ETNPPLKLRC2CSMD3SNAP91CNTN3HMP19SPHKAPMGAT4CSMOC1PTPRTSH3GL2ZNF488KLRC3FAM133AINAPRLHRSELL
Genes (40): IL13RA2, PTX3, SPOCD1, SERPINA3, FCGBP, EMP3, FOXM1, PTPRT, KLRC3, FSTL5, COL4A1, LTF, MGAT4C, PRLHR, IGFBP2, CA3, TACC3, VMP1, CNTN3, KLRC2, CHI3L1, IGFBP3, NNMT, TIMP1, NTSR2, SERPINH1, CSMD3, SH3GL2, SPHKAP, SMOC1, KIF20A, INA, SNAP91, COL4A2, ETNPPL, FAM133A, SELL, ZNF488, NSG2, SFRP2
